Paper: PMC11251886
Source: Rummagene, which extracts columns of genes from supplementary tables. Genes are given as human symbols even where the study used another organism, and not in the table's order.

Column: DataSheet_1.docx-6-Targets
Genes (36): ESR1, RELA, ACE, CDK1, MAPK3, PLG, TP53, IL2, MAPT, MMP9, HSP90AA1, FN1, SRC, VEGFA, TERT, AKT1, CCND1, ABCB1, CASP3, IL6, PARP1, CYCS, PTGS2, CXCL8, MAPK14, TNF, APP, HSP90AB1, EGFR, HIF1A, ITGB1, ABCG2, SIRT1, AR, KDR, KIT

Column: DataSheet_1.docx-7-target
Genes (5): AKT1, CASP3, TP53, EGFR, SRC
